Paper: PMC8683398
Source: Rummagene, which extracts columns of genes from supplementary tables. Genes are given as human symbols even where the study used another organism, and not in the table's order.

Column: 41598_2021_Article_3489.nxml--Gene_symbol
Caption: was observed for MUC4 (FC = 6.1, p = 0.019) and SLC26A9 (FC = **3**)  Summary statistics for low humidity group RT-qPCR resultsAQP1AQP4AQP5BDKR2BCFTRMMP1MMP12MUC4MUC5ACSCNNA1SLC26A9ZACN
Genes (10): AQP1, AQP4, AQP5, CFTR, MMP1, MMP12, MUC4, MUC5AC, SLC26A9, ZACN

Column: 41598_2021_3489_MOESM3_ESM.xlsx-UniProt_Gene_Names-Unnamed_1
Caption: respectively (Fig. 5b). A full list of these proteins is provided in Supplementary Table **S2**  Supplementary Table S2
Genes (106): ABCB7, AKR7L, ALAD, ALDH4A1, ALDOA, ALDOC, AOX1, ARF6, BAG3, BIN1, BLMH, CA2, CANX, CASQ1, CDV3, CNDP2, CRYL1, CTSB, CUL5, DDB1, DNM2, DNPEP, ECHDC2, ECPAS, EIF4H, ENO2, ENO3, ERP29, ERP44, FBP1, GNPDA1, GOT1, GPI, GRHPR, GSS, GSTM2, GSTM3, HBA1, HDGF, HSPA9, HSPB1, HSPB3, IARS2, IDH3G, KLKB1, LIMCH1, LMAN2, MB, MCU, ME3, MET, MMUT, MPC1, MT-ATP6, MTX2, NAE1, NANS, NAXD, NDUFA8, NIPSNAP2, NME1, NPEPL1, NQO1, PARK7, PCMT1, PEBP1, PGAM2, PGM1, PITHD1, PPA2, PPID, PRDX4, PRDX6, PREB, PRKAR1A, PRMT1, PRPS1, PSMD4, PTER, RDH14, RTN2, SERPINA1, SLC25A20, SPTA1, SRSF3, STAC3, STIP1, SUOX, SYPL2, TMEM109, TMEM11, TMOD1, TPP2, TRIM72, TSFM, TSLIG3A, TUFM, TXN2, TXNDC12, UCHL1, UQCRQ, USP14, VCP, WDR1, YBX1, YBX3

Column: 41598_2021_3489_MOESM3_ESM.xlsx-UniProt_Gene_Names-Unnamed_8
Caption: respectively (Fig. 5b). A full list of these proteins is provided in Supplementary Table **S2**  Supplementary Table S2
Genes (60): ABHD14B, AIMP2, ANXA5, BGN, CARNMT1, CASQ2, CAVIN3, COL15A1, COMTD1, CYB5R1, DDX1, DES, DHRS7, DHX15, EHD4, ELAVL1, ESYT2, FAP, FBLN2, FBN1, FBN2, FGA, FN1, HNRNPR, HNRNPU, HUWE1, IPO7, KLHL40, KPNA4, LRRC59, LTAP1, MAP1B, MYBPC1, MYBPH, MYO1C, NDRG1, NT5E, PABPC4, PLGRKT, PSMC6, PSMD11, PSMD3, RAB1A, RAB6A, RPL18A, RPS3, RPS3A, RPS9, SCFD1, SIRT5, SSR1, STBD1, STIM1, TMED5, TNS1, TOMM40, TOMM70, TUBB2B, UBR3, USO1
